Paper: PMC13525864 (part 2 of 3)
Source: Rummagene, which extracts columns of genes from supplementary tables. Genes are given as human symbols even where the study used another organism, and not in the table's order.

Column: JEX2-5-e70177-s002.xlsx-Figure_7d-Top_100_Vesiclepedia_proteins_not_found_from_SGBS_Evs; JEX2-5-e70177-s001.xlsx-Figure_7d-Top_100_Vesiclepedia_proteins_not_found_from_SGBS_Evs
Genes (25): PRDX2, CAP1, GDI2, YWHAB, IQGAP1, VCL, TSG101, YWHAQ, FLOT1, RALA, PGAM1, FLOT2, RHOA, UBA1, YWHAG, EEF2, ANXA11, HSPA1A, RAP1B, CCT5, TUBB4B, CD9, ADAM10, KPNB1, YWHAE

Column: JEX2-5-e70177-s002.xlsx-Figure_7d-SGBS_EV_proteins_not_found_from_Vesiclepedia; JEX2-5-e70177-s001.xlsx-Figure_7d-SGBS_EV_proteins_not_found_from_Vesiclepedia
Genes (525): PNLIPRP1, RUSC1, SIK2, GARRE1, DBNDD2, LRRC37A2, LAMB4, ZNF665, AFF2, TMEM181, CIC, DROSHA, DCC, PTPRN2, AKAP6, ZDHHC9, TMEM200B, DCAF5, RIC1, GATAD1, GLE1, USHBP1, FBXO43, AR, CHEK1, MREG, NCOA6, ISG20, IRF2BP1, ANKRD61, SHF, SCUBE1, C19orf25, TOX3, B4GALNT1, OMA1, SEC16B, PNPLA7, ADAMTS9, MMP13, ATP10B, RTL1, PCDHGA10, AMZ1, ASTN2, CEP170, SHC2, IL11RA, MEIOC, CCDC9B, PPP1R2, SUOX, PITPNM3, MTHFD2, ANKLE2, KATNAL2, MCTP1, RIOX2, TINF2, HR, NRAP, ARR3, TLL2, RASSF7, TTC24, SLC22A24, NLRP13, C9orf78, GMEB2, CERCAM, NALCN, EHMT2, TENT2, GPN3, PLIN1, ZNRD2, SIGLEC15, LIPT1, GIGYF2, LOX, C19orf47, FADS1, GFRA4, TRIL, TTC3, LANCL3, SERPINB11, HSD3B1, C1QL2, HSPA14, PLGLB2, NEK8, DCAF11, ZNF239, ZMYND8, DHX35, ACCSL, NPIPB3, PGAP1, FAM110A, LRIG1, KIFBP, LEP, OR8B2, JARID2, DMRTA1, BCL11A, TSHZ1, GPRIN3, RFWD3, RINL, DR1, FSCN3, APMAP, TSSK4, FANCA, PPP1R12C, SLC25A17, NPIPB5, COX16, MYL10, TRIM7, TMEM64, USP17L3, SEMA3B, LRRC37A3, ULK4, ZNF516, KCNH2, POMT1, PLGLB1, PDZD4, GLYATL1, NDUFAF7, COL5A3, TLR4, TRDMT1, SLC22A23, OR6C68, GEN1, TSPYL5, DIRAS3, GALNT11, TH, KIF26B, PSG5, MYRF, ATP1B4, WFDC3, HAUS4, ADGRV1, VASH2, BUB1, PARG, NDUFB6, KDM2A, SLC24A1, MT-ND5, MAS1L, GLIS3, RHOT1, NRXN3, SCN1A, ARHGEF11, SLC36A4, TRIM4, MICAL2, MARK4, CACNB2, SLC6A15, CAMTA2, RBM47, RUBCNL, LRRN2, IFIH1, PIAS4, LIG4, PCDHGB6, TBL1X, OSBPL5, ZNF532, CHRDL1, ZNF470, ZDHHC8, LTB, ELMOD3, LAMC3, KLHDC8A, LBH, TLR6, FBXO38, ABCB9, ESR2, ACIN1, AUH, FOS, PTP4A3, MADD, FLRT1, AGAP3, JPH4, MMP11, PCDH8, PPP5C, SUCO, CNOT3, MYO19, HCN4, CCNK, FXYD6, ZC3H12D, SYT5, ZNF629, SLC27A6, PLIN4, CHRNB3, UGT1A5, PCDH20, HMX2, ACBD6, NSMAF, SLC11A1, ALS2CL, BSN, ODAD1, GDF6, KRT222, TRAPPC14, AMBRA1, GTF3C2, MRGPRD, CIITA, MRO, BMP1, IQSEC2, C2CD2, PIGZ, FZD6, MAP9, ZNF703, MYL2, CLCNKA, CEP164, GANC, SKIL, LBX2, L3MBTL1, NDST4, UBR5, GRIA3, IRAK2, COL4A4, DRC2, SLC18A3, BEST4, NAA30, SIX4, FOXA1, MMP19, OOEP, AKNA, POLK, EMILIN3, SYNGAP1, FBF1, HCLS1, SLC5A4, MEPCE, BAZ2B, HERC1, MLNR, TTPAL, FMO2, IRF8, ING3, ARMC1, MND1, KCNH3, MPEG1, RMDN1, FAM13C, ALAS1, SEC22C, SLC45A4, SRL, PJA1, OR10W1, DNMT3A, OR5H14, PLD5, ASPHD1, GLT1D1, DAPK1, SULT1C4, SPSB2, CDH7, NFS1, PHTF1, CAPN15, NPHP4, HS3ST3B1, SYBU, ZFP92, C2CD4D, HMGCLL1, MAGED4, NOL11, CSTF2, MORN4, RPUSD2, CCDC80, ANKRD13D, ZFPM2, DRC11, ATF7, DDN, SPECC1L, THAP5, MED25, CHIC1, PLA2G1B, ZNF628, HSD11B1L, MTRR, STAC, TNFRSF4, RAB40C, TAB1, FIRRM, ADAM28, NCKAP5L, MLLT10, CDC14A, TRAM1L1, CDC34, PLXNB3, TIGD5, TBC1D7, FBH1, TMEM182, ABL1, ATP2C2, MIP, KSR1, SCD, CAPN11, SORCS1, TECPR2, GRIA1, PPFIBP2, CYP1B1, PUS7, FAM185A, BRCA1, SOX6, PASK, FAM117B, CFAP92, PCDHGA3, CRCP, DHX32, LRP12, PRDM6, GREB1L, ST8SIA2, NISCH, D2HGDH, MYBL2, TNP2, CABIN1, ADISSP, RNF170, FOXQ1, NBEA, TSC22D4, DISC1, NTRK1, BPHL, PHAX, PBX3, PTPN22, TRPM8, CPNE9, MYOM1, CTAGE6, XBP1, ZNF623, COL13A1, MORF4L2, GRIA4, ZNF268, WDR90, BTBD18, SH3RF3, MAGEC3, MFHAS1, GRIA2, PRR11, ZKSCAN4, ZNF213, EPOP, RBP3, LRP8, POM121L12, CHST7, TBC1D2B, PCDH17, MAMLD1, KRABD3, USP17L5, ANKDD1A, GSDMC, RS1, SLC6A2, BRIP1, GUCA1C, NPEPL1, MDGA2, TEAD1, CCDC24, CFAP418, THTPA, TNFSF8, AOC2, LIPE, ZNF775, ZNF777, AKTIP, ANKRD31, PRX, TM4SF19, RGS12, PCOLCE2, LARP6, CRELD1, NAALADL1, MARCHF8, DDHD1, CYP27B1, MAGED4B, ARHGAP22, CRTC3, BTBD10, RNF19B, SLC35E1, GJC2, PGGT1B, SQLE, LRRC37A, SNX11, GIT2, UNCX, PER1, GRIK3, SNPH, OPCML, ARAP2, PAPOLA, SLC25A14, NRG3, OR5H15, CLIP3, AIM2, HRC, LIN54, EGFLAM, BAZ2A, ZFTRAF1, SACK1G, MSGN1, RIMBP3, ABCG1, ERCC1, PPP6R3, ASB2, COL22A1, BRD8, DOT1L, ANKRD13B, OR5H1, SLC35A2, TFDP3, HAX1, BRCC3, BEGAIN, NRCAM, HS3ST3A1, IYD, OLFM3, COL25A1, SPATA20, BMP8A, PIGL, LRRC39, SLC2A11, RGL3, SEZ6, CRLF1, NUP133, ZNF574, ZNF281, LCOR, COL11A2, RALGPS2, NDFIP2, PRDM2, ADGRA2, VSTM1, SPATA2L, ADAMTS7, MRGPRX3, MIOS, FJX1, BBS7, TENM4, SNRK, E2F5, OTUD1, LIPH, PPP1R15A, MAGEB2, ZC3H7B, CACNG5, DOCK4, SNAP47

Column: JEX2-5-e70177-s002.xlsx-Figure_7e-Shared_proteins_by_SGBS_EVs_and_cells_889_in_total; JEX2-5-e70177-s001.xlsx-Figure_7e-Shared_proteins_by_SGBS_EVs_and_cells_889_in_total
Genes (879): OBSCN, RAB8B, RAB33B, H2BC1, PSMA6, TRPC6, MYO19, H2BC26, ATP5F1B, VCP, ITIH3, SLC12A2, PGD, APC, EIF5A2, BSG, TENM4, DRG1, ST8SIA2, ITGA5, SEC22B, EEF1A2, CPNE6, SOX6, RPS24, TECR, PCBP2, ADGRV1, EIF4A2, YLPM1, TET1, HTRA1, GIGYF2, ITIH1, SZT2, SCAMP3, MYH1, CCDC40, XPNPEP3, RCN3, ABCC1, CNOT3, MYH11, CALR, BMS1, H1-3, VAMP2, SRSF8, SLC1A5, UBA2, WDR1, ABCB6, COL1A1, EIF2B2, IPO7, RANBP3, PPP1R7, ESYT2, SLC35A2, HCN4, RPS8, RPL31, BMP8A, TF, ITIH2, CCDC22, ZC3H7B, CD81, IYD, ITGA7, RPL18A, SUCLG1, E2F5, KRT17, TMLHE, HIVEP3, ANXA4, CRTC3, COL15A1, TPI1, GNAT3, FASN, RPL15, H4C9, PCLO, ANXA1, MREG, NIT2, MYH9, ZNF703, LDHA, TRRAP, DYNC2H1, DENND4A, A2M, CPNE3, ACTB, H4C11, RAB35, FLG2, RPL7A, HSP90B1, CHTF18, ACTN4, MT-ND5, LAMB1, GCC2, ILF2, DPYSL2, MYO1B, HSP90AA1, ACTN2, GNA12, SYNE1, COL5A1, PRSS2, TRIM23, UGT1A5, PPIA, NSD1, CAVIN2, SLC25A17, BTK, FLNC, CAPZA1, PTRH2, TUBA4A, UACA, ATF7, FABP4, CD36, FBN2, RASSF7, H4C8, RPS15A, SEPTIN6, CDC42, TUBA3D, CFL1, TUBB8, RNF169, DARS1, MAGEC3, AFF2, ABHD10, KRT27, TGFBI, C19orf47, CABIN1, DIDO1, H4C15, RPL10A, ATP1A1, CFD, RPS13, SACK1G, HSD3B1, MCC, NRXN3, FRYL, PRSS1, PLOD1, UBR5, PALS1, RPS9, DLAT, RNF20, S100A11, RPS6, KRT2, DHX32, GALK1, LGALS3BP, IQGAP2, KRT9, ATP6V1F, TUBGCP3, SLC6A15, POLR3B, CAV1, MVP, PIAS4, PRDX1, KRT16, RAB13, GNAI3, REEP6, CAVIN1, AOC3, ITGB1, TKT, ACTR1A, PHLDB1, ARF1, ANXA6, FBN1, COL12A1, HSPA8, SPEN, CLIC1, RAB15, RPLP2, BRCA2, HSPA6, PPIE, ITGA1, NUCLEOLIN, PSMA1, MGST1, RAB12, MSN, RAB3C, MYH2, THADA, FBXO43, HYI, GCNT2, CSTF2, HSPA5, RAB40C, MAGED4, PSMB2, TSLIG3A, BLTP1, NCOA6, ARAP2, POLG, KRT74, GNAL, FLNA, COL6A1, NME1-NME2, CD63, RUSC1, PLEKHA4, NDUFS2, ADH1A, VIM, FREM3, EIF3B, PTX3, GMEB2, EIF3A, KRT12, PPP5C, LIN54, CTH, ILK, AIM2, GLIPR2, TFRC, EHHADH, NPEPL1, DLG2, H1-6, GNAS, KRT73, RPS2, RAB1B, SCD, DCHS2, DNAH3, ECHDC1, CORO1C, NRCAM, LPL, ANAPC2, COL4A1, WDR90, PXDN, APOE, PSMD8, EEF1A1, PHLDB2, DCC, PDIA6, DOT1L, VPS33A, COL4A5, TLN1, TRAPPC9, COL4A2, ANXA5, LUZP1, MYH7, PSMB5, SERPINH1, PDCD6IP, MAP9, RAB3A, AFG2A, VWF, AHCTF1, RPL13, GON4L, CLTCL1, RAB8A, TTN, PSMB1, GOT2, ACSL5, BRWD1, GNG12, TXN, HSPD1, ACLY, CLU, MACF1, H2BC18, H1-1, RPL17, CD44, SPECC1L, OSBPL5, WDFY3, CHIC1, PPP1R2, BUB1B, KRT71, MUC16, CCNK, ARF3, ADAMTS7, RAB2A, KRT10, FBXO38, PREX1, LDHB, EIF3F, CCT7, MME, FANCM, TUBB, PGM1, ITCH, PDCD6, CPNE7, NID1, RTN1, QSOX1, BIRC6, MGA, HBG1, H1-5, RPL5, EDIL3, CFL2, LAMA2, RAB3B, CAPZA2, CPS1, RAB11B, COL6A3, BLVRB, KRT24, EHD1, CEP290, C2CD2, COPB2, SLC24A1, PSMD1, DOCK4, ERMP1, RAB30, BANF1, KRT18, TRAP1, TNXB, EP400, GAPDH, ITGB5, RPL18, PSMD3, CCDC24, HSPA1L, MYOT, CKMT1B, UGP2, H4C1, BTBD7, EIF5A, ACSL1, YWHAZ, MGAT5B, RPL4, ANK3, ANKRD61, KRT85, MRPL38, COL1A2, EEF1G, DRC11, NDUFA5, ACAD9, TSHZ1, PTMS, H2BC17, TMEM181, SLC22A8, TPRG1L, PPIB, H1-4, KATNAL2, SLC12A1, TIMP2, SORCS1, ITIH5, CHLSN, COL2A1, SMG1, USP31, THAP5, PPP2R5A, SNX11, PSMA3, NPM1, ASPSCR1, MAN1A2, ARF5, H4C13, MED25, RYR1, RPL32, TUBB2A, LRIG1, GNAI1, HADHA, PARG, SEMA3B, H2BC13, RPL7, SNX1, RAB4A, KRT5, PPP1R12A, TPM2, DSTN, ZNF532, NACA, CCT2, RAC1, TRIM4, LAMA5, RALGAPA2, RNF213, AUH, SHANK3, H4C5, DNAH8, DIRAS3, PCDH8, RYR3, NME1, BRD8, OLFM3, H2BC9, SYNRG, C3, TOGARAM2, H2BC11, GSTP1, EZR, DHX9, GAPDHS, SACS, RTN4, AOC2, STOML3, MYL6B, TPM1, MYH6, FBLN2, ARL6IP5, SLC25A1, SERPINA7, BTF3, GRIK3, DDN, ACTR1B, ITGAV, DLG5, ACACB, COMP, RCN1, LRP1, RMDN1, RPL10, P4HA1, NEDD9, AHNAK, BPHL, PRUNE2, GPI, CDKL5, VAMP3, SEMG1, PUS1, DNASE1L1, RPL27, MYL10, STOM, TAB1, FKBP10, ATP1A2, BBS1, COL6A2, DHCR7, OVCH1, P4HB, AFG3L2, LEP, KRT28, FHL1, GNB2, PDGFRB, TTBK2, SCUBE3, ATP1B4, ACSS2, GNAO1, TCP1, SEC31A, DNMT3A, AKR1C2, EMILIN1, GNAI2, GRIA4, ACTA2, RPL3, TACC2, PSMA5, POLD1, CFB, ENO1, SAE1, CYB5R3, PAPPA, FN1, ARHGEF26, ULK4, MYL6, PDIA3, LCOR, PRDM2, UBR4, GNB1, EIF5AL1, HIVEP1, TGM2, AKR1C4, PMFBP1, PCOLCE2, C2, ITGAX, LRRC37A, APOC1, ISG20, RRAS2, CFAP418, TNC, DAPK1, TUBAL3, ACTBL2, VPS13D, ABCA12, NME2, PGAP1, RAB39B, CLCNKA, PLOD3, USP17L3, MYO1C, COL19A1, PLOD2, CPNE4, CNOT1, CSMD2, TUBA8, RPS3, ARF4, TPM4, CPNE9, TMT1A, PPA1, PSMA7, ACSL6, BPTF, ANXA7, EPOP, MAP2K1, WDR44, FERMT3, H2BC3, DR1, BTF3L4, NFS1, H4C16, NT5E, DCAF5, CALD1, MCM5, EIF3C, KRT26, MRGPRD, PARD3, H1-2, ANPEP, RAB7A, CS, PLIN4, ACTC1, DNAH5, COBLL1, RUSC2, CAPN11, ETHE1, INTS1, PSMB7, SLC44A1, RPL14, HYDIN, RPSA, COL4A4, MORC4, DOCK7, COL3A1, EPB41L2, CHST7, RPL21, ABL1, HSPG2, GNAT1, NEK8, RTN3, RAB43, CLTC, CPNE8, TUBB6, ALB, FTL, TUBA3E, EGFLAM, ALDH1L2, FIRRM, EHD3, NID2, IL6, GDF15, BCAP31, RAB2B, FBH1, ESR2, GSN, RPS26, THY1, FTH1, SEC24A, COL5A3, RAN, LAMC1, COL9A2, KTN1, HSPB1, GPD1, PGRMC1, NNMT, SLC6A2, KRT72, AHCY, H4C2, CHD3, MFGE8, BCL11A, HMGB1, EIF3M, GARRE1, A2ML1, PGK1, HAX1, H4C3, GNB4, AKAP9, RPS3A, SLC3A2, ADIPOQ, AKR1C3, DHX35, STAB1, APMAP, SLC45A4, IGFBP7, CCDC80, PRCP, SDCBP, FGD6, PLRG1, ATP2B4, KRT14, MYO9B, H4C6, FBLN1, ACTN1, CAMK1, ENO3, MUC5B, NEK10, RAB3D, LAMC3, HLA-A, TUBA1C, SNAP47, CACNB2, RIC1, POSTN, FANCA, S100A6, SIK2, ATAD2B, EPHX1, RAB5B, KRT15, RAB5A, GANAB, TUBB1, LIPE, TLN2, APOB, AP2A1, MYOM1, KRT19, PIGL, MCAM, ADAMTS1, CCT8, CRYAB, RPLP0, ZNF628, KRT25, TRIOBP, RAB37, LAMA1, JPH4, PSMF1, ANKDD1A, HSD17B10, DNM1, UBE3C, ENO2, DNAH11, H4C14, CYB5A, NBEA, RPLP1, MDN1, TAGLN, GPX3, CPNE2, UNC13A, CLSTN1, PSMB3, CALU, PSMA2, RTL1, IARS1, APOA1, RPS16, VCAN, LDB3, JUP, CCT6A, PSMA8, RAB4B, ALDOA, P4HTM, GSDMC, PASK, KCNK13, CD151, MYH14, RPS23, PRDM6, NF1, GNA13, IL11RA, H2BC5, HMX2, ATP1A4, HTT, S100A12, PHKA2, RAB1A, RAB11A, CCT4, GPC1, KIFBP, ABCC10, GP6, SRSF2, CKMT1A, FADS1, COL8A1, ADCY9, H4C4, FJX1, GNB3, ATP1A3, GNAT2, CAMSAP1, PGK2, G6PD, SPARC, ADSL, H2BC14, HSD17B12, UNCX, PLIN1, SEPTIN7, TUBB3, EIF4A1, RPL10L, WDR7, SNTB2, COL13A1, UBXN1, H2AC7, AGRN, RPL27A, PLCB1, USP17L5, PFN1, PRDX4, HP, ARHGAP36, HERC1, ADISSP, HSPB6, ACACA, TAF6L, HSPA2, AP2S1, CANX, SLIT3, RPL22, ALDH9A1, CEP164, RRAS, ANKRD36, EHD4, LGALS1, PLD5, DYNC1H1, RAB10, PKHD1L1, SERPINC1, SHC2, HSP90AB1, CPNE5, ADH1B, ANXA2, H4C12, MEGF8, PRDX6, RAB14, ACTN3, VPS13A, ENPP3, CDC23, TUBA3C, CCT3, SUB1, SCN1A, MAGED4B, PSMD2, SPSB2, HAUS4, RAB5C, PKM, BSN, EHD2

Column: JEX2-5-e70177-s002.xlsx-Figure_7e-Proteins_in_SGBS_Evs_exclusively_696_in_total; JEX2-5-e70177-s001.xlsx-Figure_7e-Proteins_in_SGBS_Evs_exclusively_696_in_total
Genes (694): ALS2CL, XYLT2, GABRD, SYMPK, CASS4, KRT82, PACSIN3, DIP2C, NTN4, ARHGAP22, NRG3, PCNX3, TPRN, SRL, NAA30, COL25A1, XBP1, FMO2, MTHFD2, SLC22A23, HDAC5, FAM184A, BTBD18, PIGZ, MMP13, NLRP13, MYH3, DOCK5, CLEC3B, OR8B2, C2CD4D, UNC45B, MFN2, SNPH, TENT2, TNP2, APP, WDFY4, SQLE, NDUFB6, PLG, LIG4, OMA1, GLIS3, TM4SF19, LOX, MYBL2, MLNR, GPN3, POLK, DEK, PAPOLA, PLSCR3, SLC18A3, PPFIBP2, MARK4, TBC1D7, ANKRD31, PLA2G2A, ZNF574, TIAM1, CUL7, RGL3, PPP1R15A, FAT4, GEN1, ALOX12, MMP19, C1QTNF3, SBNO1, NDFIP2, ABCG1, PGGT1B, MYRF, COX18, PCDH20, NBEAL2, RICTOR, IDO1, RPUSD2, WDR4, MRGPRX3, BRIP1, PSD2, PPID, KCNH3, HS3ST3B1, PTPN22, CAMTA2, CASZ1, ENPP7, C1S, STAM, SGO2, CFAP100, MND1, KRT37, KLF11, RUBCNL, NRAP, STAM2, SERPINA4, PROS1, MAB21L4, ARMC1, NOL11, CELF1, BRCC3, ACIN1, PDE10A, HRC, ITGA2B, PTPRN2, CDC34, TSPYL5, ACCSL, RELA, VTN, UXS1, ZNF213, OIT3, ZNF665, CAPN15, ANKS1A, SHROOM1, RIOX2, GLE1, MFHAS1, AKTIP, PDE11A, ATL1, ZNF777, TCIRG1, TIGD5, COL7A1, ADAM28, SERPINF1, FBF1, HSD11B1L, RIMBP3, DBNDD2, FGA, MAMLD1, SLCO4A1, SOD3, ITGB3, MACROH2A2, RBM39, LGALS8, SLC27A6, ANKRD13B, MYO15A, PNPLA7, PPIP5K1, NPHP4, PNLIPRP1, CRLF1, TLR4, SUN2, BUB1, PLTP, BRCA1, RELT, RELN, SPATA2L, USHBP1, PLA2G1B, TTC24, PPP6R2, LIPT1, CCN2, COL16A1, ARHGEF11, IRF2BP1, CARMIL2, OPCML, ADGRA2, GP1BB, PBXIP1, MYL2, SCUBE1, CLN3, SKIL, SRGN, ST3GAL1, SCUBE2, PIP4K2A, TBC1D8, MAP3K3, PCDHGA3, TMEM182, S100A7, PHTF1, FAM117B, GATAD1, PIK3C2G, ERBB2, PDZD4, CYP27B1, MCF2L, EPO, PHAX, PRKCD, CPAMD8, WFDC3, NPIPB3, FOXQ1, SPON1, TECPR2, TMEM64, LAMB2, CA3, RBP3, ACBD6, F13A1, DNAI3, SLC4A1, AKAP4, PCOLCE, MAMDC2, IGFBP3, FGGY, NUMA1, LRRC37A2, SLC39A14, KSR1, POLR1D, SULT1C4, A1BG, ZNF470, THTPA, FCN1, GFRA4, TMEM200B, ZDHHC9, CHD5, PTP4A3, VPS18, RAF1, F5, IQCB1, DSC1, VASH2, ZDHHC8, PDPR, TLR6, CFI, ANKLE2, WDR26, C1QL2, CHEK1, LBX2, COL4A6, SIX4, MAS1L, CCN1, PLXNB3, AMBRA1, LANCL3, SHROOM2, APOC3, FAM110A, RSF1, DRC2, MEIOC, ARR3, NDST4, SHF, RTN4R, MAGEB2, FYCO1, RHOT1, BBS7, LAMB4, HABP2, CTAGE6, SLC36A4, VPS37C, SIGLEC15, PRSS23, TRPM4, PER1, USP7, BTBD10, WBP11, SEC16B, GREM1, ACE2, IL16, PBX3, FUCA2, CPE, LRRC37A3, PLGLB1, TBC1D9, C10orf90, SRPX, ADAMTS9, HMCN1, DMKN, TOP2A, POM121L12, GUCA1C, RALGPS2, PAFAH1B3, ZBTB4, ZNF516, AFP, OR5H1, CEP170, PLD1, MRO, SFRP1, KLHDC8A, C1QTNF1, NCAPG2, FLRT2, TH, NDUFAF7, FAM185A, ERBIN, BEGAIN, TRIM32, SMCHD1, FXYD6, HPX, DOP1B, FSCN3, BAZ2B, HRNR, FLRT1, PRNP, OTUD1, LRFN2, GALNT11, SEC22C, PJA1, SLC35E1, FCRLA, AKNA, KRABD3, SHPRH, ATP2C2, HSPA14, RS1, MIOS, DROSHA, CTTNBP2, ARG1, PSKH1, DLGAP4, LTB, CFAP92, EHMT2, TTC3, ANGPTL4, FREM2, KNG1, NCKAP5L, ANKH, GLYATL1, OR6C68, ABCB9, SPATA20, ATMIN, PRX, CDH7, DMRTA1, RINL, HCLS1, MEPCE, TTPAL, ABCA7, FSTL4, FZD6, JARID2, ZKSCAN4, ZNF268, TOP2B, LOXL2, HEG1, COL14A1, EMILIN3, LHFPL2, ZFP92, CHD2, POMT1, MARCHF8, SVEP1, RFWD3, RAE1, ADCY7, SIN3B, TFDP3, PNKP, ATP7A, BRSK1, NPIPB5, EPHA1, MPEG1, PSG5, ARHGAP33, TRAM1L1, DISC1, TINF2, NUMBL, SNRK, TRDMT1, PEX11B, PIWIL1, FHOD1, GRB7, LRRC39, SLC11A1, TNFRSF4, CHTF8, TRAPPC14, ANXA13, BHMT, SUOX, SLC2A1, CIC, FLII, GLT1D1, ABAT, NUP133, TMEM165, BEST4, THBS4, ELMOD3, FAM135B, GREB1L, APOM, ARID4A, MAPRE2, TNFSF8, MUC5AC, TEAD1, NUBP2, TBL1X, CTBP2, MYH8, MET, HMGCLL1, SCARB1, PCDHGA10, GTF3C2, PPP1R12C, TBC1D2B, FAM13C, ERBB4, MBTPS1, CRELD1, ANKRD13D, TRIM24, MARK1, SEZ6, MYCBP2, NSMAF, GJC2, IFIH1, GEMIN4, PRR11, ZNF623, NCK1, RNF170, GIT1, SEMA3C, LIPH, ZNF629, MACROH2A1, PUS7, ITIH4, NALCN, STC2, CYP1B1, OR5H14, ING3, OCLN, LRP12, CHRDL1, GPRIN3, OPRM1, SPP2, CNKSR1, VWA3B, SH3RF3, HR, COL22A1, RGS12, KIF4B, ZFTRAF1, CHRNB3, COL5A2, RHCE, APOC2, PIK3C3, F10, UNC80, L3MBTL1, PPP6R3, ZC3H12D, MIP, LBP, C9orf78, IL17B, CDH2, SBNO2, SLC25A14, BAZ2A, SERPINE1, ARID1A, PLEK, CKAP2L, MMP11, PPCS, PIP4K2B, NTRK1, S100A8, BMP15, TRPM8, MTMR2, CACNG5, C8B, OOEP, MSGN1, S100A9, SEC14L4, SUCO, MICAL2, ZNF239, SEMG2, CARMIL1, GAK, SYNGAP1, B4GALNT1, ASPHD1, TNFRSF10A, C19orf25, PTPRD, CRCP, LRRN2, GDF6, SERPINB11, MMP2, PLGLB2, PITPNM3, CSPG4, GZMK, OLFML3, PLEKHN1, HS3ST3A1, S100A7A, MGP, MADD, KIF26B, H1-8, MAPDA, ZFPM2, IQSEC2, DKK1, LARP6, STARD10, ELAC2, IRAK2, D2HGDH, ASB2, VSTM1, VWA1, SLC14A1, WDR6, TTC39A, AKAP6, GANC, TMF1, ENPP2, SENP2, PLXNA3, MTRR, ENGASE, BTD, PCDHGB6, ATP10B, GRIA3, ZFHX2, PTGFRN, GRIA2, SHC1, FOS, IGFBP2, RNF19B, C1R, COBL, DOK6, STX16, ZNF281, SPEF2, ADCY5, OR5H15, NEO1, AGAP3, SEC16A, ZNF775, PCDH1, C9, CPN1, NAA10, ALAS1, C1RL, NAALADL1, TEP1, COL18A1, SLC22A24, DLG1, SYT5, KRT222, TRIL, C4BPA, SYBU, ANXA3, VPS37B, KIAA1614, GRIA1, SFI1, ANGPTL2, ACSM1, TMEM40, SLC5A4, ASTN2, AEBP1, DDR2, KCNH2, KLHL8, DAXX, UTRN, ZMYND8, DDHD1, SUPT5H, FOXA1, RBM47, AR, MPP1, ODAD1, TMEM131L, GTF3C1, MCTP1, MORF4L2, LBH, STAC, TRIM7, TOX3, CIITA, SLC2A11, TGM6, COL11A1, ERCC1, ZNRD2, RRP1B, PSMB9, TSC22D4, GIT2, PCDH17, CERCAM, ATP7B, COX16, COL11A2, OR10W1, NISCH, MORN4, BMP2K, AKT1, APOH, RAB11FIP1, CDC14A, DCAF11, PRG4, CIT, KDM2A, C5, LRP8, IGF1R, F2, MLLT10, IRF8, TSSK4, AMZ1, NEK1, BMP1, IDE, CLIP3, GOLM2, MDGA2, CCDC9B, TLL2

Column: JEX2-5-e70177-s002.xlsx-Figure_7g-243_common_elements_in_SGBS_EVs_and_VAT_EVs_Camino; JEX2-5-e70177-s001.xlsx-Figure_7g-243_common_elements_in_SGBS_EVs_and_VAT_EVs_Camino
Genes (243): LBP, TNXB, H4C16, RAB7A, ITGAV, HPX, TUBB, HSPB1, EHD2, C4BPA, H1-3, ANXA7, GNB1, H4C15, TGFBI, RRAS, ITGB1, LIPE, HRNR, PSMB5, H4C8, PLTP, PSMB2, GNAI3, LGALS1, GNAI2, NT5E, GLIPR2, AHNAK, COL6A1, CCT7, ACTN4, WDR1, AHCY, H4C3, CLIC1, TKT, MACROH2A2, S100A11, POSTN, MYO1C, GNB2, DSC1, VCP, FTL, COL15A1, ACSL1, TF, LAMB2, KRT10, FHL1, ANXA1, MYH9, KRT14, EMILIN1, CALR, EPB41L2, PLIN1, H4C1, CLTC, RPSA, VTN, KRT5, DYNC1H1, F2, ANXA4, TLN1, MSN, RAB11B, HSPA8, APMAP, HSPA5, LGALS3BP, RAB1A, GANAB, HSP90B1, H4C14, YWHAZ, ITGB5, RAB5C, GNAI1, HSP90AB1, AOC3, GSTP1, FLNA, ATP5F1B, BSG, H4C9, ACTR1A, GSN, CORO1C, LRP1, EEF1G, CLU, GNAS, CFL1, COL14A1, CANX, ACTN1, COL6A2, H4C12, LAMC1, APOB, ATP2B4, KRT16, KRT19, ANXA5, RTN4, SERPINH1, C1R, MACROH2A1, PPIA, PXDN, PRDX4, ANXA2, ARF1, ENO1, C3, PRDX1, TFRC, EPHX1, FN1, PDIA6, H4C4, JUP, EZR, CD36, GNG12, TXN, GAPDH, FLG2, GNB4, SDCBP, THY1, ARG1, GPI, PRSS1, ACTB, CRYAB, ANXA6, ITGA2B, SERPINE1, COL1A1, S100A8, SLC3A2, FTH1, RTN3, CPNE2, HTRA1, TUBA1C, FASN, ITIH2, PGK1, H2BC14, H4C13, MCAM, RAB15, ARF5, FABP4, ADH1B, VIM, KRT18, GPD1, CD81, PTGFRN, PGD, KRT17, PSMA6, CYB5R3, H4C6, KRT9, S100A9, APOA1, S100A7, ANPEP, SEPTIN7, EHD1, TPI1, LDHA, CD63, P4HB, CAV1, PSMA3, CPNE3, ANXA3, SLC2A1, PKM, S100A6, BLVRB, PDIA3, H4C11, PRDX6, RAB2B, STOM, CAPZA1, ATP1A1, TMT1A, PRSS2, PLIN4, FGA, HSP90AA1, ALDH9A1, C1S, IL6, AP2A1, H4C5, HSPB6, KRT2, ARL6IP5, H4C2, MGST1, FBLN1, TAGLN, MMP2, ALDOA, SLC4A1, ITGA7, APOH, RPS3, COL1A2, EIF4A1, LEP, HSPG2, COL6A3, A2M, CD44, CFB, CDC42, MVP, PFN1, ECHDC1, BCAP31, HP, ALB, LDHB, TLN2, F13A1, PGM1, PPIB, DPYSL2, UGP2, KNG1, SUCLG1

Column: JEX2-5-e70177-s002.xlsx-Figure_7g-195_common_elements_in_SGBS_EVs_and_SAT_EVs_Camino; JEX2-5-e70177-s001.xlsx-Figure_7g-195_common_elements_in_SGBS_EVs_and_SAT_EVs_Camino
Genes (195): GNB1, AFP, MME, LAMA1, AGRN, JUP, KRT16, TPM4, COL11A1, KRT14, MGST1, RPS8, SCARB1, APOC1, RPL4, VIM, H2BC14, MSN, HSPG2, TUBB, NID1, LDHB, CCDC80, HSP90AB1, KRT2, ARG1, MYH2, H4C1, VCP, IGFBP2, GNB2, EHD1, HSP90AA1, GDF15, FLNA, ATP5F1B, LAMC1, ALB, H4C2, ANXA4, C4BPA, TXN, H4C14, CD44, ANXA5, EEF1A1, DPYSL2, ANXA3, A2M, MYH9, WDR1, HSPA8, COL6A3, RPL7, H2BC13, H4C11, AHCY, FABP4, THY1, EPHX1, CANX, RPL18, KRT5, COL4A2, FHL1, LGALS3BP, H4C16, SRPX, ITGA2B, TUBA1C, KRT17, HP, H4C4, VTN, ADH1B, NT5E, C3, BSG, H4C3, TNC, PTGFRN, ITGB3, TTN, STOM, S100A11, FBLN1, CAV1, ACTN4, CD81, TPI1, ANXA1, HPX, LAMB2, RAB7A, MCAM, ITGAV, YWHAZ, ARF1, ALDOA, ENO1, H4C13, RAB11B, PRDX1, FBN1, ATP1A1, UGP2, PFN1, PKM, PRDX6, RTN4, H4C6, PDCD6, LGALS1, H4C8, KRT9, COL6A2, H1-2, SLC4A1, PGK1, EHD4, SDCBP, ARF5, APOE, HSPB1, SLC3A2, GPI, H4C9, GLIPR2, KRT10, RPL14, RAB1B, SLC1A5, GNAI3, FGA, TKT, SLC2A1, GAPDH, FN1, TGFBI, PPIA, EHD2, GNAI2, ANPEP, APOH, FBLN2, ANXA2, C9, MYH7, TFRC, AHNAK, VWF, COL4A1, RAB8A, ATP1A2, H4C12, RPS3, ATP2B4, CFL1, ITIH2, PLIN1, RAB15, PXDN, S100A8, ITGB1, ANXA6, ACTN1, NID2, APOA1, COL18A1, GSN, AOC3, CD63, H4C15, S100A9, CD36, COL6A1, S100A7, SLC39A14, TF, P4HB, PRSS1, CLTC, MYO1C, CALR, FLG2, MFGE8, CPNE3, GSTP1, LDHA, MVP, PDCD6IP, H4C5, HSPA2, APMAP, FTL

Column: JEX2-5-e70177-s002.xlsx-Figure_7g-126_common_elements_in_SGBS_EVs_and_3T3-L1_EVsDurcin; JEX2-5-e70177-s001.xlsx-Figure_7g-126_common_elements_in_SGBS_EVs_and_3T3-L1_EVsDurcin
Genes (120): ITIH2, RPLP0, AHCY, H1-4, RPL7, CS, LRP1, H4C8, GPD1, H1-2, TUBB, RPS3, PSMD2, RPL13, H1-5, COL6A1, LIPE, RPSA, HSPD1, HSP90AA1, ATP5F1B, LAMC1, H4C3, H4C9, EMILIN1, GAPDH, AOC3, CD36, H2BC9, VCAN, H4C13, H4C14, PGK1, MYO1C, H4C4, PCOLCE, HSPG2, PKM, ANXA4, ACSL1, MYH9, H1-3, TNC, MFGE8, EIF4A1, GNB2, COL1A2, ENO1, RTN3, ACTR1A, CCT2, PDIA3, RAB10, PDCD6IP, CCT4, H4C1, ADIPOQ, AGRN, H2BC14, GNAI2, HSPA5, COL1A1, H2BC3, TEP1, ANXA2, H4C12, TLN1, RPS8, ACACA, LGALS3BP, CCT8, H4C11, ALDOA, CLTC, COL6A2, NID1, CCT3, H4C5, LAMB1, GPC1, GSN, EEF1G, EIF4A2, FABP4, EHD2, DLAT, CAV1, H4C16, TCP1, DYNC1H1, H4C6, PLOD1, C3, MMP2, MAMDC2, RAN, MVP, HSPA8, H4C15, HSP90AB1, TUBA1C, ACLY, TUBA4A, ANXA6, LPL, H2BC5, ANXA5, FASN, EEF1A1, ACTB, CD81, FBLN2, ANXA1, TUBB1, VCP, SDCBP, FTH1, FN1, H4C2, PSMD3
